Paper: PMC12810479
Gene lists read by software from the paper's tables and supplementary files (Rummagene). Names were converted to human gene symbols, whatever the organism studied; row order is not kept.

Column: nn5c14751_si_001.pdf-20-MAPK14_p38α
Genes (7): FGR GRK4 MELK NEK1 PLK2 PLK3 RPS6KA6
